Paper: PMC7549326
Source: Rummagene, which extracts columns of genes from supplementary tables. Genes are given as human symbols even where the study used another organism, and not in the table's order.

Column: medscimonit-26-e926755.nxml--Gene_symbol
Caption: Furthermore, TCGA database (Figure 10B), the cBioPortal dataset (Figure 10C), and the GEPIA dataset (**Table 3**)  The top 20 genes positively correlated with PKMYT1 mRNA expression in ccRCC from the GEPIA databaseSPC24CENPMTOP2ARECQL4C16orf59PTTG1RP11-360L9.7POLD1TK1CDC20CDC45TROAPB3GNTL1RNASEH2AATP5G1P4DDX39ABIRC5PAQR4CDCA3ASF1B
Genes (18): CDC20 SPC24 TROAP CDC45 CDCA3 ASF1B DDX39A QTGAL CENPM BIRC5 RECQL4 PTTG1 RNASEH2A TOP2A POLD1 TK1 TEDC2 PAQR4
